Source: Rummagene, which extracts columns of genes from supplementary tables. Genes are given as human symbols even where the study used another organism, and not in the table's order.

Genes (5): BDH1 GAPDH HMGCS2 MYH7 PDK4
Column: JDB-16-e70033-s002.docx-0-Antibody

Paper: PMC11561303
